Gene lists read by software from the paper's tables and supplementary files (Rummagene). Names were converted to human gene symbols, whatever the organism studied; row order is not kept.

Genes (48): ABCB6, ANKRD28, APBB1, ATXN2, CACNA2D3, CD44, CLASP2, CMYA5, COPZ2, CPEB2, DACH1, ERICH6B, FOXC1, GALNT18, GART, GGTLC2, HTT, IARS2, IRF2BPL, ITGA8, ITGAE, KCNC3, KCNN3, KRTAP9-1, LATS2, LBR, MAL2, MIA3, MUC4, NUDT18, OGDH, OR2T29, OR5P3, OTULIN, PLA2G2D, PLA2G4E, RGMB, RIPPLY3, RYK, SCAF1, SHC2, SIRPB1, SLC1A2, STK39, TMEM158, TNFRSF6B, TRIO, WASHC1
Column: mmc2.xlsx-Homozygous_Variants_S2-Unnamed_7
Caption: homozygosity at chromosomes 5 and 15 shared by all three individuals (Figure S1A and **Tables S2**)  Table S2. Rare Homozygous Variants in ORAS Patients, Related to Figure 1Details of rare homozygous variants (allele frequency < 0.01) identified by exome sequencing in an affected individual. The three variants within the linked autozygous region on chromosome 5p15 are shaded

Paper: PMC5002269
